Gene lists read by software from the paper's tables and supplementary files (Rummagene). Names were converted to human gene symbols, whatever the organism studied; row order is not kept.

Genes (34): BRCA1, AKT2, BRCA2, FBXW7, ERBB3, BRAF, EZH2, APC, AXIN1, ATM, EGFR, CTNNB1, ALK, CDK4, CUL3, ARID2, CDKN2A, AXL, AKT1, AKT3, CREBBP, ERBB4, CHEK2, CRKL, ARAF, EP300, ABL1, BARD1, BAP1, ENO1, ACTN4, DDR2, CCND1, ARID1A
Column: mmc2.xlsx-Supplementary_Table_S2-Mori_et_al_Table_S2
Caption: case of grade 2 endometrioid carcinoma could be expanded under the spheroid culture conditions (**Table S1**)  Tables S1–S6

Genes (34): MDM2, MET, IGF1R, JAK3, IL7R, MSH2, IDH1, JAK1, MAP3K4, MYCN, KRAS, KEAP1, GNA11, GNAS, MAP2K4, NOTCH1, FLT3, MDM4, FGFR3, MAP3K1, MYC, GNAQ, FGFR2, IDH2, HRAS, KIT, MTOR, JAK2, NF1, NOTCH2, MLH1, FGFR4, IGF2, FGFR1
Column: mmc2.xlsx-Supplementary_Table_S2-Unnamed_1
Caption: case of grade 2 endometrioid carcinoma could be expanded under the spheroid culture conditions (**Table S1**)  Tables S1–S6

Genes (35): PTEN, PDGFRB, SMARCB1, TSC1, NRG1, RB1, ROS1, VHL, POLE, SETBP1, NOTCH3, NTRK1, PBRM1, RAD51C, PRKCI, SMO, SETD2, NRAS, NT5C2, PTCH1, PIK3CA, SMAD4, RAC1, POLD1, STAT3, PIK3R2, RET, RAC2, NTRK2, RHOA, NTRK3, PALB2, PIK3R1, PDGFRA, TP53
Column: mmc2.xlsx-Supplementary_Table_S2-Unnamed_2
Caption: case of grade 2 endometrioid carcinoma could be expanded under the spheroid culture conditions (**Table S1**)  Tables S1–S6

Genes (12): ERBB4, RET, NTRK1, NRG1, BRAF, ROS1, ALK, AKT2, FGFR2, NTRK2, PDGFRA, FGFR3
Column: mmc2.xlsx-Supplementary_Table_S2-Unnamed_3
Caption: case of grade 2 endometrioid carcinoma could be expanded under the spheroid culture conditions (**Table S1**)  Tables S1–S6

Paper: PMC6829754
